Paper: PMC10063822 (part 2 of 3)
Source: Rummagene, which extracts columns of genes from supplementary tables. Genes are given as human symbols even where the study used another organism, and not in the table's order.

Column: Table3.xlsx-sheet_1-Unnamed_5
Caption: Click here for additional data file
Genes (1932): A4GALT, AACS, AAMP, ABCA2, ABCA3, ABCA7, ABCB8, ABCD1, ABHD14A, ABHD14B, ABHD4, ABHD8, ABLIM3, ABR, ABTB1, ABTB2, ACADS, ACADVL, ACAP3, ACAT2, ACBD4, ACHE, ACLY, ACO2, ACOT1, ACOT7, ACOT8, ACOX1, ACOX3, ACSF3, ACSL3, ACSL5, ACSS1, ACSS2, ACTN4, ACTR1A, ACVR1, ADA, ADAM15, ADAMTS7, ADAMTSL2, ADAMTSL5, ADAP1, ADAP2, ADCK2, ADCY1, ADCY7, ADGRD1, ADGRE5, ADGRG3, ADISSP, ADM, ADORA2B, ADPRS, ADRM1, ADSS1, AFAP1L1, AFG3L2, AGPAT2, AGR2, AGTRAP, AHCY, AHRR, AHSA1, AIFM2, AIMP2, AIP, AK1, AKAP12, AKAP8L, AKR1A1, AKR1B1, AKR1C1, AKR1C3, AKR7A2, AKT1, AKT1S1, ALAS1, ALDH16A1, ALDH3A1, ALDH3A2, ALDOA, ALDOC, ALG1, ALPK3, AMBP, AMFR, AMN, AMPD2, AMPD3, AMZ1, ANAPC11, ANGPTL2, ANGPTL4, ANGPTL8, ANKRD13A, ANKRD37, ANKRD39, ANKRD9, ANKS6, ANKZF1, ANO10, ANXA11, ANXA6, ANXA7, AOC2, AOC3, AP1B1, AP1M1, AP2A1, AP2B1, AP2S1, APBA2, APC2, APEH, APH1B, APOA1, APOBEC3F, APOC1, APOC3, APOE, APOL1, APOL2, APRT, AQP8, ARAP1, ARAP3, AREG, ARF1, ARFIP2, ARG2, ARHGAP10, ARHGAP27, ARHGAP45, ARHGEF1, ARHGEF16, ARHGEF18, ARHGEF19, ARHGEF25, ARL2, ARL2BP, ARL8A, ARPC1B, ARRDC1, ARRDC2, ARRDC4, ARSD, ARVCF, ASAP3, ASB13, ASB2, ASF1A, ASL, ASMTL, ASNS, ASPDH, ASPHD1, ASPHD2, ATAD3A, ATF3, ATG2A, ATG4D, ATG7, ATG9A, ATIC, ATOSB, ATP10A, ATP13A2, ATP1A1, ATP5F1B, ATP5F1D, ATP5MK, ATP6AP1, ATP6V0A4, ATP6V0B, ATP6V0C, ATP6V0D1, ATP6V0D2, ATP6V1A, ATP6V1E1, ATP6V1E2, ATP6V1F, ATP6V1H, ATP8B3, AURKAIP1, AZGP1, AZIN2, B3GNT3, B4GALNT1, B4GALNT3, BABAM2, BAD, BAIAP2, BAIAP3, BAK1, BATF, BCAP31, BCAR3, BCAT2, BCKDK, BEAN1, BEST4, BHLHE40, BICDL1, BID, BIK, BIN1, BIRC3, BLACAT1, BLVRB, BMP1, BMP6, BMP8B, BNIP3, BOP1, BRF2, BRMS1, BRSK2, BSG, BSPRY, BST2, BTBD2, C11orf24, C11orf86, C12orf57, C16orf86, C19orf25, C1RL, C1orf56, C3orf18, C5AR1, C5AR2, C6orf89, CA12, CA9, CACNA1H, CADM4, CALCOCO2, CALY, CAP1, CAPG, CAPN1, CARD10, CARD19, CARM1, CARMIL2, CASKIN1, CAT, CAVIN2, CBLC, CBR1, CBX6, CC2D1A, CCDC106, CCDC107, CCDC124, CCDC149, CCDC22, CCDC24, CCDC86, CCDC88B, CCM2, CCNC, CCND3, CCNDBP1, CCT2, CCT3, CCT4, CCT5, CCT7, CCZ1, CD109, CD14, CD151, CD3D, CD40, CD63, CD9, CD99L2, CDA, CDC34, CDC37, CDK18, CDKN1A, CDKN2A, CDKN2B, CDR2L, CELF5, CEP68, CERCAM, CERS1, CERS5, CFAP100, CFAP157, CFAP36, CFAP410, CFAP92, CFD, CFL1, CGREF1, CHAC1, CHCHD2, CHIC2, CHLSN, CHMP1A, CHMP1B, CHMP2B, CHMP4B, CHMP6, CHPF, CHPF2, CHRND, CIAO2B, CIAO3, CIAPIN1, CIB1, CIB2, CIDEC, CILP2, CIMAP1B, CIMAP1D, CKAP4, CKMT2, CLDN3, CLDN4, CLMN, CLTA, CLTB, CLTC, CLTCL1, CLYBL, CMAS, CMTM3, CMTM4, CNIH4, CNPY3, COASY, COBL, COG5, COL4A2, COL6A1, COL6A2, COL8A2, COLGALT1, COMP, COMT, COPA, COPE, COPG1, COPS6, COQ8A, COQ8B, CORO1B, CORO7, COX4I1, COX7A2, COX8A, COXFA4L2, CPLX1, CPNE2, CPT1A, CPTP, CRAT, CRB3, CREB3, CREB5, CREM, CRYM, CSDC2, CSGALNACT1, CSK, CSKMT, CSNK1G2, CSNK2B, CSRP1, CTNNA1, CTNNBL1, CTSA, CTSB, CTSD, CUEDC1, CUEDC2, CXCL16, CXCL8, CYB561A3, CYB5A, CYB5R3, CYBRD1, CYFIP1, CYGB, CYP11A1, CYP19A1, CYP1A1, CYP1A2, CYP1B1, CYP51A1, CYREN, CYSTM1, DBN1, DBNDD1, DBNL, DCTN1, DCTN2, DCTPP1, DCUN1D5, DCXR, DDB1, DDRGK1, DDT, DDX54, DEF6, DEGS1, DEXI, DGCR6L, DGKG, DGKQ, DGUOK, DHCR7, DHRS12, DHRS7, DHX32, DHX58, DIABLO, DIPK1B, DIRAS1, DLST, DMTN, DNAH17, DNAH5, DNAJA3, DNAJC17, DNAJC6, DNASE1L1, DNM2, DNPEP, DOCK6, DOK1, DOK4, DPCD, DPP10, DPP3, DPP9, DPYSL4, DRAP1, DRG2, DSCAML1, DSTN, DTD1, DTNA, DTNB, DUS3L, DUSP15, DUSP9, DVL1, DYNC1H1, DYNC1I2, DYSF, EBF4, EBI3, EBP, ECE2, ECH1, ECHS1, ECI1, ECI2, ECPAS, ECSIT, EDC3, EDEM2, EEF1A2, EEF2, EEF2K, EEF2KMT, EEFSEC, EEIG1, EFNA2, EGFL7, EGLN3, EHBP1L1, EHD2, EHD3, EIF2B3, EIF2B4, EIF2B5, EIF3B, EIF3D, EIF3F, EIF3G, EIF3I, EIF3K, EIF3L, EIF4E3, EIF6, EIPR1, ELF4, ELN, ELOB, ELOVL1, ELP2, ELP3, EMC9, EMG1, EMID1, EMILIN1, EML2, EMP2, EMP3, EMX1, ENDOV, ENG, ENKD1, ENO1, ENO2, ENPP7, ENTPD2, ENTPD6, ENTREP3, EPAS1, EPB41L1, EPHX1, EPN1, EPS15L1, EPS8L1, EPS8L3, ERCC1, EREG, ERG28, ERGIC1, ERGIC3, ERI3, ESPN, ESRRA, ESYT1, ETFB, ETHE1, EVI5L, EVPL, EXOC2, EXOC3, EXOC7, EXT2, EXTL3, F10, F12, FADS1, FAH, FAM110C, FAM131A, FAM171A1, FAM174A, FAM20C, FAM216A, FAM219A, FAM234A, FAM3A, FAM47E-STBD1, FAM50A, FAM78A, FAM86B1, FAM89A, FARSA, FASN, FASTKD4, FAU, FBXL16, FBXL8, FBXO17, FBXO2, FBXO25, FBXO27, FBXO30, FBXO41, FBXW5, FDFT1, FDPS, FECH, FETUB, FEZ2, FGF22, FHDC1, FHL2, FIBP, FIG4, FKBP11, FKBP4, FKBP8, FLII, FLNA, FLNB, FLOT1, FLOT2, FLRT3, FLYWCH1, FMOD, FNDC4, FRMD4A, FRMD6, FSD1, FST, FSTL3, FUT6, FXR2, FZD9, FZR1, G6PC1, G6PD, GABARAP, GABARAPL1, GAL3ST1, GALE, GALK1, GALM, GALNT6, GALR2, GAMT, GAPDH, GAREM1, GAREM2, GATB, GATD3, GBA1, GBE1, GBP2, GCHFR, GCKR, GCLC, GCLM, GCNT3, GDE1, GDF15, GDNF, GET3, GFI1, GFUS, GGT1, GHDC, GHITM, GIPC1, GIT1, GJB1, GK, GLA, GLB1, GLB1L2, GLIPR1, GLIS3, GLO1, GLRX, GLRX2, GLRX3, GLS2, GMIP, GMPPA, GMPPB, GNB1L, GNB2, GNB5, GNE, GNG4, GNL1, GNS, GOLT1A, GOT1, GOT2, GPAT3, GPC1, GPD1, GPI, GPKOW, GPR108, GPR137, GPR137B, GPR143, GPR157, GPR35, GPRC5C, GPRIN1, GPS1, GPSM1, GPT2, GRAMD1A, GRAMD4, GRAP, GRB10, GRIN2D, GRINA, GRIP2, GRK2, GRN, GRTP1, GSDME, GSR, GSS, GSTM3, GSTO1, GSTO2, GSTZ1, GTF2IRD1, GTF2IRD2B, GTPBP1, GUCD1, GUK1, GYG1, GYS1, HACL1, HACL2, HADHA, HAGH, HAGHL, HARS2, HAX1, HBEGF, HBQ1, HCAR2, HCAR3, HDAC11, HDAC3, HDAC5, HDDC3, HDGFL2, HDHD3, HDLBP, HEBP1, HECTD3, HELZ2, HERPUD1, HES6, HEXA, HGD, HGS, HGSNAT, HID1, HIP1, HIP1R, HK1, HLA-A, HLA-C, HLA-E, HMBS, HMG20B, HMGA1, HMGCL, HMOX1, HNF4A, HOMER2, HOMER3, HPCAL1, HPD, HPN, HPRT1, HR, HRC, HS1BP3, HSD11B1L, HSD17B10, HSD17B14, HSD17B2, HSD17B7, HSD3B7, HSF1, HSH2D, HSPA12A, HSPA13, HSPB8, HSPBP1, HTRA2, HTRA3, HVCN1, HYAL3, ICAM2, ICOSLG, IDH2, IDH3A, IDH3B, IFI6, IFITM10, IFNLR1, IFRD2, IFT140, IGFBP1, IGFBP2, IGFBP3, IGLON5, IGSF3, IGSF8, IKBKG, IL10RB, IL11, IL15RA, IL17B, IL1R2, IL1RN, IL21R, IL22RA1, IL27RA, IL32, IL34, IL6R, ILK, ILRUN, IMPDH1, IMPDH2, INF2, INHA, INO80C, INPPL1, IP6K1, IPO13, IQCB1, IRAK1, IRAK2, IRF3, IRF5, ISG15, ISG20, ISM2, ISOC2, ISYNA1, ITGA2, ITGA3, ITGA5, ITGAX, ITGB2, ITGB5, ITIH3, ITM2C, ITPA, ITPKC, JAGN1, JMJD4, JOSD2, JPT1, JSRP1, JUND, JUP, KARS1, KAT5, KATNB1, KCNAB2, KCNC4, KCNK3, KCNMB4, KCTD11, KCTD5, KDELR3, KDM4B, KEAP1, KHK, KHNYN, KIAA0319, KIAA0930, KIAA1191, KIF3C, KIF5C, KLC2, KLC3, KLF11, KLHDC3, KLHDC8B, KLHL21, KLHL22, KPTN, KREMEN1, KRT17, KRT18, KRT19, KXD1, KYAT1, KYNU, L1CAM, L3MBTL4, LAP3, LARGE1, LCK, LCMT1, LCN2, LDLR, LDLRAD1, LDLRAD3, LEMD1, LEMD2, LGALS1, LGALS3, LGALS3BP, LGALS7B, LHPP, LIF, LIM2, LIMD2, LIMK1, LIN7B, LIPA, LIPG, LITAF, LLGL2, LMAN2L, LMF1, LMNA, LMTK1, LMTK3, LOC102724560, LOC124900286, LOXL2, LPIN1, LPIN2, LRFN4, LRP10, LRP11, LRP5, LRRC25, LRRC3, LRRC41, LRRC59, LRRC61, LRRC73, LRRC75A, LRRC8E, LRRN4, LRSAM1, LSM4, LSP1, LTAP1, LY6E, LY96, LYPD3, LYPLA2, LYVE1, LZTS3, MACROD1, MAD1L1, MAD2L2, MAEA, MAFK, MAGED2, MAMSTR, MAN2B1, MAP2K1, MAP2K2, MAP2K7, MAP3K10, MAP3K14, MAP3K6, MAP4K2, MAP7D1, MAPK11, MAPK13, MAPK3, MAPRE3, MAPT, MARCHF1, MARCHF9, MARK4, MASP1, MASP2, MAST1, MAT1A, MAZ, MBD3, MBP, MCL1, MCOLN1, MCRIP2, ME2, MED16, MED25, MED27, MED31, MED8, MED9, MEGF8, MEI1, MEIS3, MELTF, MEPCE, METRNL, METTL23, METTL25B, METTL27, MFGE8, MFNG, MFSD12, MGAT2, MGAT4B, MGST1, MIB2, MICALL2, MICB, MICOS10, MICOS13, MIEF2, MIER2, MIF, MIMS2, MKRN3, MMADHC, MMP17, MMS19, MOAP1, MOB3A, MPDU1, MPG, MPLKIP, MPP2, MPPED1, MPZL1, MPZL2, MPZL3, MRAS, MRGPRX4, MRPL10, MRPL12, MRPL2, MRPL21, MRPL28, MRPS18A, MRPS18C, MSMO1, MSRB1, MST1, MSX1, MT2A, MTA3, MTCH1, MTFP1, MTHFD2, MTHFS, MTMR14, MUC13, MUL1, MVB12A, MVD, MVK, MVP, MXD4, MXI1, MXRA7, MYDGF, MYG1, MYH14, MYL12A, MYL6, MYL6B, MYO1C, MYO1D, MYO1E, MYOM3, MYT1, MZT2A, MZT2B, N4BP2L1, N4BP3, NADSYN1, NAGLU, NAGS, NAPA, NARF, NAT9, NATD1, NAXE, NBAS, NBR1, NCF2, NCLN, NDRG1, NDUFA13, NDUFA8, NDUFA9, NDUFAB1, NDUFB11, NDUFB2, NDUFB7, NDUFB9, NDUFS7, NDUFS8, NECAB3, NEDD9, NELFB, NFIC, NFKB2, NFKBIB, NFKBIE, NFKBIL1, NHERF2, NHLRC4, NHP2, NIBAN2, NINJ1, NINJ2, NIPAL3, NKAIN1, NKD2, NLE1, NLRP1, NLRX1, NMB, NME1-NME2, NME6, NMT1, NOC2L, NOC4L, NOL3, NOP53, NOS3, NOSIP, NOTCH3, NOTCH4, NPAS1, NPC1, NPC1L1, NPM2, NPTXR, NPW, NQO1, NQO2, NR0B2, NR1H2, NR1H3, NR1I3, NR5A1, NRBP1, NRP2, NSMF, NSUN5, NT5DC2, NT5DC4, NT5M, NTAQ1, NTHL1, NTMT1, NUBP1, NUBP2, NUCB1, NUDC, NUDT14, NUDT18, NUDT22, NUDT8, NUTM2D, OAS1, OAS2, OAZ1, OAZ2, OCEL1, OLFM2, OPRL1, OPTN, ORAI3, ORMDL3, OSGIN1, OSMR, OTUB2, OTUD5, OXLD1, P2RX4, P2RY11, P2RY2, P2RY8, P4HA2, P4HB, PACS1, PACS2, PAFAH2, PAIP2, PAK1, PALLD, PALM, PAM, PANX2, PAOX, PAQR5, PAX8, PC, PCDH1, PCK1, PCK2, PCOLCE2, PCSK5, PCSK9, PDCD1, PDCD2L, PDE9A, PDGFB, PDIA2, PDLIM2, PDLIM3, PDLIM4, PDLIM7, PDXK, PDXP, PDZD11, PECAM1, PEF1, PELI3, PELO, PELP1, PEMT, PEPD, PERM1, PERP, PEX16, PEX19, PEX6, PFDN1, PFKL, PFN2, PGAP6, PGD, PGK1, PGLS, PGPEP1, PHB2, PHC2, PHF1, PHGDH, PHKA1, PHLDB3, PHOSPHO2, PI4K2A, PIEZO2, PIH1D1, PIK3C3, PIK3CD, PIK3IP1, PIM1, PINK1, PIR, PITPNM1, PKDREJ, PKM, PKN1, PKP3, PLA2G15, PLA2G4C, PLA2G4F, PLAAT3, PLAC8, PLAU, PLAUR, PLCD1, PLCH2, PLD3, PLEKHF1, PLEKHG5, PLEKHG6, PLEKHJ1, PLEKHN1, PLEKHO1, PLIN2, PLIN3, PLIN4, PLPP7, PLPPR2, PMEL, PNCK, PNKD, PNMA6A, PNPLA6, PNPO, POLD4, POLG, POLL, POLR1H, POLR2E, POLR3A, POLRMT, POMGNT1, POR, PPAN, PPDPF, PPFIA3, PPIB, PPIE, PPIF, PPM1F, PPME1, PPP1CA, PPP1R11, PPP1R13L, PPP1R3F, PPP1R3G, PPP1R7, PPP2CB, PPP2R1A, PPP2R5B, PPP6R1, PRAP1, PRDX1, PRDX4, PRDX5, PREB, PRICKLE3, PRKAR1B, PRKCZ, PRKD1, PRKD2, PRMT1, PRMT2, PROC, PROCR, PROZ, PRPF40B, PRPF6, PRR5, PRSS36, PRSS8, PRX, PRXL2A, PRXL2B, PSAP, PSD4, PSMA5, PSMA7, PSMB1, PSMB2, PSMB4, PSMB5, PSMB6, PSMB7, PSMB8, PSMC1, PSMC3, PSMC5, PSMD11, PSMD12, PSMD13, PSMD2, PSMD3, PSMD4, PSMD8, PSPN, PTAFR, PTDSS1, PTGES2, PTOV1, PTP4A3, PTPA, PTPN23, PTPN6, PTPRB, PTPRF, PTPRH, PTPRN2, PTTG1IP, PUF60, PWWP2B, PXDC1, PYCARD, PYCR1, PYGB, QDPR, QPCTL, QSOX1, RAB10, RAB1B, RAB31, RAB3A, RAB3B, RAB3D, RAB42, RAB43, RAB4B, RAB6B, RAB7B, RABAC1, RAI14, RALGAPA2, RAMP1, RANGAP1, RAP1GAP, RAPGEF1, RASD1, RASL10B, RASSF2, RASSF7, RBKS, RBM19, RBM24, RBM42, RBP7, RCC1, RCC1L, RCN1, REEP6, RELL2, RELT, RENBP, RETREG3, RFLNB, RGCC, RGMB, RGS10, RGS19, RGS3, RHBDD2, RHBDF2, RHOD, RHOF, RHPN1, RHPN2, RILP, RIMKLA, RIMS3, RIN1, RINL, RIPOR1, RMC1, RND1, RNF114, RNF157, RNF183, RNF208, RNF215, RNF220, RNH1, RNPEP, RNPEPL1, ROMO1, RPAP1, RPH3AL, RPL10, RPL13, RPL13A, RPL15, RPL17, RPL18, RPL18A, RPL19, RPL22L1, RPL23A, RPL29, RPL3, RPL30, RPL35, RPL36, RPL37A, RPL4, RPL8, RPL9, RPLP0, RPLP1, RPLP2, RPN1, RPP25, RPS15, RPS15A, RPS16, RPS21, RPS3A, RPS5, RPS6KA4, RPS8, RPS9, RPSA, RPTOR, RPUSD3, RRAS, RRAS2, RRP9, RSPH3, RTCB, RTN2, RTN4R, RUSC2, RUSF1, RUVBL2, RXRB, S100A1, S100A10, S100A16, S100A6, S100P, S1PR2, SACK1G, SACK1H, SAP30L, SARAF, SARS2, SART1, SBF1, SBK2, SBK3, SBNO2, SCAMP4, SCAMP5, SCAND1, SCD, SCN4A, SCN4B, SCNN1A, SCNN1D, SDHAF2, SDHB, SDK1, SDSL, SEC14L2, SEC14L5, SEC14L6, SEC23B, SEL1L3, SELENOM, SELENOO, SEMA3G, SEMA4B, SEMA4D, SEMA4F, SEPTIN9, SERINC2, SERPINB6, SERPIND1, SERPINE1, SETD7, SF3A2, SF3B5, SFN, SFXN1, SFXN3, SGTA, SH2B2, SH2D2A, SH2D3A, SH2D5, SH3BGRL3, SH3BP4, SH3GL1, SH3PXD2B, SH3RF3, SHC2, SHF, SHISA4, SHISA5, SHKBP1, SIL1, SIPA1, SIRT6, SIT1, SKIC2, SLC10A3, SLC12A8, SLC16A3, SLC16A6, SLC16A9, SLC19A1, SLC22A4, SLC23A2, SLC25A1, SLC25A10, SLC25A11, SLC25A30, SLC25A39, SLC25A43, SLC25A47, SLC25A5, SLC25A6, SLC26A1, SLC27A1, SLC27A3, SLC27A4, SLC27A5, SLC28A1, SLC2A10, SLC2A9, SLC35A4, SLC35E4, SLC35G2, SLC35H1, SLC37A1, SLC37A2, SLC38A6, SLC39A1, SLC39A4, SLC40A1, SLC43A2, SLC44A2, SLC45A3, SLC47A1, SLC4A2, SLC4A7, SLC50A1, SLC51A, SLC52A2, SLC5A11, SLC5A2, SLC5A3, SLC66A1, SLC66A3, SLC6A6, SLC6A8, SLCO4A1, SLFN5, SMAP1, SMAP2, SMARCD2, SMIM10L2B, SMIM13, SMIM14, SMIM29, SMIM3, SMURF1, SNAI3, SND1, SNRPB, SNTA1, SNU13, SNUPN, SNX17, SNX33, SNX8, SNX9, SOD1, SORCS2, SORD, SORL1, SOS1, SOX15, SOX8, SPAG4, SPATA31H1, SPATC1L, SPEG, SPINT1, SPIRE2, SPOCK2, SPTBN2, SQOR, SQSTM1, SRC, SREBF2, SRXN1, SSH3, SSNA1, SSR4, SSTR5, ST3GAL3, ST3GAL4, ST6GALNAC4, STAP2, STARD13, STARD3, STAT5A, STK17A, STK32C, STUB1, STX12, STX5, STXBP1, STXBP2, STYXL1, SUMF2, SUN2, SUSD3, SWI5, SYMPK, SYNE4, SYNGR2, SYNGR3, SYT11, SYT7, TADA3, TAFA5, TAFAZZIN, TAGLN2, TAGLN3, TALDO1, TANGO2, TBC1D1, TBC1D10A, TBC1D16, TBC1D22A, TBC1D8, TBC1D9B, TBL2, TBL3, TBXAS1, TCAF2, TCP1, TCP11L2, TECPR1, TECR, TEF, TEKTIP1, TESK2, TEX264, TF, TFE3, TFF3, TFPT, TFRC, TGFA, TGFB1I1, THAP3, THBS4, THEM6, THEMIS2, THOP1, TICAM1, TIFA, TIGD5, TIMM50, TIMP1, TIMP2, TINAGL1, TIPE1, TKFC, TKT, TLE5, TLE6, TLN1, TLR6, TM4SF1, TM4SF5, TM7SF2, TMBIM1, TMBIM6, TMCC1, TMCO4, TMED1, TMED3, TMED9, TMEM101, TMEM115, TMEM120A, TMEM120B, TMEM129, TMEM134, TMEM135, TMEM140, TMEM141, TMEM147, TMEM151A, TMEM154, TMEM156, TMEM170B, TMEM186, TMEM187, TMEM191B, TMEM192, TMEM198, TMEM205, TMEM208, TMEM221, TMEM223, TMEM25, TMEM38A, TMEM45B, TMEM53, TMEM54, TMEM62, TMEM64, TMEM9, TMEM92, TMEM98, TMIGD2, TMPRSS9, TNFAIP8, TNFRSF10A, TNFRSF12A, TNFRSF1A, TNFRSF25, TNFSF9, TNIP1, TNNI1, TNNI2, TNNT1, TNPO1, TNS1, TNS3, TOM1, TOMM34, TOMM40, TOP6BL, TOR2A, TP53INP2, TPI1, TPRA1, TPRG1L, TPRN, TPSG1, TRABD, TRAF2, TRAF7, TRAFD1, TRAP1, TRAPPC1, TRAPPC6A, TRIB3, TRIM2, TRIM28, TRIM54, TRIM65, TRIOBP, TRNP1, TRPC1, TRPC4AP, TRPM4, TRPT1, TRPV2, TRPV4, TSC22D4, TSEN34, TSG101, TSKU, TSPAN13, TSPAN17, TSPAN31, TSPAN7, TSPO, TSPYL1, TSSK6, TST, TTC38, TTC39A, TTC39C, TTC7B, TTC9, TTLL1, TTLL12, TTLL4, TTYH3, TUBAL3, TUBB2B, TUBGCP2, TUFM, TWF2, TXN, TXNIP, TXNRD1, TXNRD2, TYMP, TYSND1, UBA1, UBA52, UBAC2, UBC, UBE2E2, UBE2H, UBE2I, UBE2M, UBL4A, UBTD1, UBXN1, UBXN6, UCHL3, UCK1, UCK2, UCP2, ULK3, UNC45A, UNC93B1, UNKL, UPP1, UQCR11, UQCRC1, URM1, USP11, USP20, USP5, VAPA, VASP, VAT1, VCP, VDAC1, VDAC2, VEGFB, VILL, VKORC1, VLDLR, VMO1, VNN1, VOPP1, VPS16, VPS33B, VPS39, VPS51, VPS9D1, VRK3, VSX2, VWA5A, VWA7, WASF2, WBP2, WDR13, WDR18, WDR31, WDR45, WDR54, WDR81, WDTC1, WIPI1, WNT11, WNT7B, WSCD1, WWTR1, XAB2, XIAP, XPNPEP1, XRCC6, XYLT2, YIF1A, YIF1B, YIPF2, YJU2, YPEL3, YRDC, YWHAB, ZBTB42, ZBTB47, ZBTB48, ZC3H6, ZDHHC1, ZDHHC14, ZDHHC18, ZDHHC24, ZER1, ZFHX2, ZFPL1, ZFYVE19, ZIC2, ZMAT5, ZNF324B, ZNF385A, ZNF414, ZNF425, ZNF497, ZNF517, ZNF622, ZNF653, ZNF672, ZNF710, ZNF837, ZNHIT1, ZSWIM3, ZSWIM4

Column: Table3.xlsx-sheet_1-Unnamed_12
Caption: Click here for additional data file
Genes (1752): AADAT, ABCA1, ABCA12, ABCA5, ABCB10, ABHD10, ABITRAM, ACACB, ACADSB, ACBD7, ACP3, ACSL5, ACSM3, ACVRL1, ACYP1, ADAM10, ADAM19, ADAM22, ADAMTS10, ADAMTS14, ADAT2, ADD3, ADGRA2, ADGRD1, ADGRV1, ADSS2, AFAP1L2, AGA, AGAP4, AGAP6, AGPAT5, AGTPBP1, AHNAK2, AIMP1, AJM1, AK9, AKAP11, AKAP19, AKAP6, AKAP9, ALCAM, ALDH1L2, ALG10B, ALG13, ALG1L2, ALG6, ALMS1, ALPK3, ANAPC10, ANAPC13, ANAPC4, ANGPT2, ANGPT4, ANK1, ANK2, ANKMY2, ANKRD12, ANKRD18A, ANKRD22, ANKRD26, ANKRD31, ANKRD36, ANKRD36B, ANKRD36C, ANKRD6, ANLN, ANO9, ANP32E, ANTXR2, ANXA1, AP1AR, AP1S2, AP1S3, AP3S1, AP4S1, APBB3, APIP, APOBEC3G, APOL6, AQP3, ARAP2, ARF6, ARGLU1, ARHGAP11A, ARHGAP12, ARHGAP18, ARHGAP33, ARHGAP40, ARHGAP42, ARHGAP5, ARHGEF39, ARHGEF6, ARHGEF9, ARID4A, ARL14EPL, ARL4A, ARL5A, ARL6IP1, ARMC3, ARMCX5, ARPIN, ARRDC4, ARV1, ASAH2, ASAH2B, ASNSD1, ASPM, ASTE1, ATAD2, ATAD5, ATF7IP, ATG12, ATG3, ATL1, ATM, ATOH8, ATP2C2, ATP5F1E, ATP6V1G2, ATP8A1, ATRX, ATXN3, AUH, AZI2, B2M, B3GALT5, B3GALT9, B3GLCT, BANK1, BARD1, BAZ1A, BAZ2B, BBIP1, BBS10, BBS7, BCAM, BCAP29, BCKDHB, BCLAF1, BCLAF3, BCOR, BDH2, BDNF, BDP1, BEND6, BEST1, BET1, BEX2, BEX3, BEX4, BHLHE41, BIRC2, BIRC3, BLM, BLTP1, BNIP2, BORA, BORCS7, BRCA1, BRCA2, BRCC3, BRIP1, BST2, BTBD16, BTC, BTF3L4, BTN2A1, BTNL9, BUB1B, BUB3, C18orf54, C1QL3, C1QTNF3, C20orf96, C21orf58, C2CD5, C2orf15, C2orf69, C2orf78, C2orf92, C4orf33, C4orf36, C4orf46, C5, C5orf24, C5orf34, C6orf141, C9orf43, C9orf85, CA11, CA9, CACNA2D4, CALCB, CALCRL, CAMK1D, CAMK4, CAPS2, CAPZA1, CARF, CASD1, CASP3, CASP8AP2, CAV1, CAV2, CBR4, CBX3, CBX5, CCAR1, CCBE1, CCDC106, CCDC110, CCDC112, CCDC122, CCDC138, CCDC14, CCDC148, CCDC15, CCDC150, CCDC171, CCDC18, CCDC191, CCDC30, CCDC34, CCDC66, CCDC68, CCDC7, CCDC71L, CCDC74A, CCDC74B, CCDC77, CCDC78, CCDC80, CCDC82, CCDC88A, CCDC90B, CCDC91, CCDC9B, CCN3, CCNB2, CCNH, CCNL1, CCNL2, CCNP, CCNT2, CCP110, CCPG1, CCT6B, CD109, CD164, CD22, CD24, CD37, CD58, CD8A, CDC37L1, CDC42BPA, CDC7, CDCA2, CDK1, CDKN2A, CDKN2B, CDKN3, CEACAM1, CEBPG, CEBPZ, CEMIP, CENPA, CENPC, CENPE, CENPF, CENPK, CENPL, CENPQ, CENPS, CENPU, CEP112, CEP120, CEP126, CEP128, CEP135, CEP152, CEP162, CEP164, CEP192, CEP295, CEP41, CEP43, CEP44, CEP55, CEP57, CEP57L1, CEP63, CEP70, CEP78, CEP83, CERKL, CFAP221, CFAP251, CFAP36, CFAP418, CFAP43, CFAP44, CFAP69, CFAP74, CFAP96, CHAC2, CHCHD7, CHD1, CHML, CHURC1, CIAO2A, CIBAR1, CILK1, CIP2A, CIPC, CIRBP, CISD2, CIT, CKAP2, CKAP2L, CKS2, CLCNKB, CLGN, CLHC1, CLK1, CLK4, CLMP, CLUL1, CMC2, CNTLN, CNTNAP3, CNTNAP3B, CNTRL, COA5, COCH, COL16A1, COL17A1, COMMD10, COMMD6, COMMD8, COQ2, COX7B, CPED1, CPLANE1, CRBN, CRIP2, CRPPA, CRY1, CSAD, CSE1L, CSRP2, CSTA, CTDSPL2, CTHRC1, CTSO, CUL2, CUZD1, CWC15, CWC27, CWF19L2, CXCL1, CXCL2, CXXC4, CYP20A1, CYP24A1, CYP39A1, CYP3A5, CYP4V2, CYRIA, DCAF17, DCAF4, DCBLD2, DCDC1, DCK, DCLK1, DCLRE1A, DCLRE1C, DCP2, DCST1, DCST2, DCUN1D4, DDIAS, DDIT3, DDIT4L, DDX39B, DDX50, DDX60, DDX60L, DEK, DENND2A, DENND2B, DENND5B, DENND6B, DEPDC1, DEPDC1B, DGAT2, DHFR, DHFR2, DHRS2, DHRS3, DHX36, DIAPH3, DLG1, DLGAP5, DMBX1, DMPK, DNA2, DNAAF11, DNAH2, DNAH6, DNAI3, DNAJB14, DNAJC10, DNAJC12, DNAJC15, DNAJC19, DNAJC2, DNAJC9, DNAL1, DNALI1, DOP1A, DPP4, DPY19L1, DPY19L3, DPYD, DRAM1, DRD1, DSC3, DSCC1, DST, DTNA, DTWD2, DTX3L, DUS4L, DUSP12, DUSP19, DUSP26, DUSP28, DUSP6, DYNAP, DYNC2H1, DYNLT3, DZANK1, DZIP1L, DZIP3, E2F7, E2F8, EBAG9, EBF2, ECHDC1, ECT2, EDAR, EDNRA, EEA1, EEF1AKMT2, EEF1E1, EFCAB10, EFCAB7, EFHC1, EHBP1, EHF, EHHADH, EIF2S2, EIF3E, EIF5A2, ELAC1, ELAPOR2, ELFN1, ELK4, ELMOD2, EMB, EML4, ENC1, ENO3, ENOSF1, ENPEP, ENTREP2, ENY2, EOGT, EPC1, EPC2, EPHX4, EPM2AIP1, ERAP2, EREG, ERGIC2, ERI2, ERICH2, ERN1, ERVK3-1, ESCO2, ETAA1, ETFBKMT, ETFRF1, ETV1, ETV6, EZH2, F2R, FAABTP, FAIM, FAM111A, FAM111B, FAM120C, FAM13B, FAM167A, FAM184A, FAM185A, FAM204A, FAM227A, FAM227B, FAM241A, FAM24B, FAM3C, FAM53A, FAM76B, FAM86B1, FAM86B2, FAM89B, FAR1, FASTKD3, FAT1, FBLIM1, FBN3, FBXL13, FBXL3, FBXO15, FBXO4, FBXO5, FCGRT, FCRLB, FERMT1, FERRY3, FGF2, FGF21, FGF9, FHAD1, FIGNL1, FKBP5, FKBP7, FMN1, FMO1, FMO5, FOXC1, FOXJ1, FOXL2NB, FOXN4, FOXP2, FPGT, FRAS1, FRK, FRMD4B, FRMD5, FRMPD3, FRY, FSAF1, FSD1L, FSTL4, FUT2, FUT8, FXYD3, FZD3, FZD4, FZD6, G2E3, GABPA, GABPB2, GABRG2, GADD45A, GADD45B, GAL3ST4, GALNT12, GALNT7, GAS2L3, GASK1A, GASK1B, GATAD1, GATM, GCC2, GDAP1, GEN1, GGACT, GGCT, GGH, GIN1, GKAP1, GLB1L, GLDN, GLG1, GLI1, GLIPR1, GLRX, GNAI1, GNB3, GNGT1, GNPTAB, GNPTG, GOLGA6L9, GOLIM4, GON7, GORAB, GPA33, GPATCH11, GPC2, GPER1, GPHRB, GPM6A, GPR158, GPR160, GPR162, GPR179, GPRIN3, GPSM2, GPSM3, GPX1, GRAMD1C, GRIK4, GRIN2B, GRPEL2, GTPBP10, GVQW3, H1-0, H2AZ2, HACE1, HAGHL, HAT1, HAUS1, HAUS3, HCFC2, HDIP1, HELLS, HES1, HESX1, HFM1, HINT3, HIVEP3, HJURP, HLA-DOA, HLCS, HLF, HLTF, HMCN1, HMGA2, HMGB1, HMGB2, HMGN3, HMGN5, HMMR, HNF4G, HNRNPDL, HNRNPH3, HNRNPR, HOMER2, HOOK1, HOXA11, HOXA3, HOXB3, HR, HS3ST1, HSD17B11, HSD17B13, HSPBAP1, HTR7, HYLS1, ICA1L, ICE2, ID1, ID2, ID3, IDNK, IER3IP1, IER5L, IFI16, IFIH1, IFIT1, IFIT2, IFIT3, IFITM1, IFT46, IFT57, IFT70B, IFT74, IFT80, IFT81, IFT88, IFTAP, IGDCC4, IGIP, IGSF9, IKZF2, IL11RA, IL1RAPL1, IL20RB, IL2RB, IL6ST, IMMP1L, IMPACT, ING3, INHBE, INIP, INPP4B, INPP5D, INSC, INTS6, INTU, IQCC, IQCK, IQGAP3, IQUB, IRAG1, IRAK1BP1, IRS1, IRX6, ITGA10, ITGA2, ITGA2B, ITGAE, ITGB3BP, ITGB4, ITGB6, ITGB8, ITPRID2, ITPRIPL2, IVNS1ABP, JADE1, JAG1, JAK2, JMJD7-PLA2G4B, KAT2B, KATNAL2, KBTBD3, KCNH3, KCNIP4, KCNJ5, KCNMB4, KIAA0040, KIAA0586, KIAA1143, KIAA1586, KIDINS220, KIF11, KIF14, KIF15, KIF18A, KIF18B, KIF20B, KIF21A, KIF23, KIF24, KIF27, KIF5B, KISS1R, KITLG, KLF10, KLF3, KLHDC1, KLHDC2, KLHDC7B, KLHDC9, KLK13, KLLN, KLRC2, KLRC3, KLRC4, KLRK1, KMT5B, KNL1, KNTC1, KRABD4, KRABD5, KRCC1, KRR1, KRT20, KRT222, KRT23, KRT35, KRT80, KRT86, KTN1, L3MBTL3, LACC1, LAMA2, LAMA5, LAMTOR3, LANCL3, LARP7, LBX2, LCA5, LCA5L, LCK, LCLAT1, LCN2, LEMD1, LFNG, LGR6, LIN28A, LIN7A, LIN7C, LIN9, LIX1L, LMBRD2, LMNB1, LMO2, LNPEP, LNX1, LOC122539214, LOC389831, LOC400499, LONRF2, LOXL3, LOXL4, LPP, LPXN, LRAT, LRATD2, LRG1, LRRC37A, LRRC37A2, LRRC40, LRRC49, LRRC56, LRRCC1, LRRIQ1, LRRIQ3, LSM3, LSM5, LSM8, LTK, LTN1, LTO1, LUC7L3, LYPD6B, LYRM2, LYRM7, LYRM9, LZTFL1, MACROD2, MAD2L1, MAGI1, MAGOH, MAGOHB, MAL2, MALL, MALT1, MAMDC2, MAMDC4, MAML2, MAN1A1, MANEA, MAP3K15, MAP3K5, MAP4K5, MAPK15, MARCHF1, MARCHF7, MARCKS, MASP2, MATR3, MB, MBD4, MBLAC2, MBNL2, MBNL3, MCEE, MCIDAS, MCOLN3, MCTP1, MDFIC, MDH1B, MECOM, MED7, MEF2C, MEGF6, MEIOSIN, METAP2, METTL18, METTL8, MEX3A, MGAT5B, MGME1, MILR1, MINDY2, MIOS, MIS18A, MIS18BP1, MIX23, MKKS, MKX, MLH1, MMS22L, MND1, MNS1, MOB3B, MOB4, MORN2, MOSPD1, MPHOSPH9, MPP7, MRE11, MROH8, MRPL1, MRPL13, MRPL42, MSH2, MSH3, MSH5, MSI2, MSRB2, MST1, MT1E, MT1X, MT2A, MTIF3, MTMR11, MTMR7, MTR, MTRES1, MTUS1, MUC1, MXD3, MYBL1, MYH15, MYLK4, MYNN, MYO5C, MYSM1, MZT1, N4BP2, N4BP2L2, NAALADL2, NADK2, NAPEPLD, NAPSA, NAV2, NBN, NBPF1, NBPF11, NBPF12, NBPF26, NCAM1, NCAPG, NCKAP1L, NCOA2, NCR3LG1, NDC80, NDE1, NDRG4, NDUFA5, NDUFS4, NEBL, NECTIN3, NECTIN4, NEDD1, NEDD4, NEIL3, NEK1, NEK11, NEK2, NEK3, NEK5, NELL2, NEMF, NEMP2, NFAT5, NFE2, NFIB, NFKBIZ, NFU1, NFYB, NHLRC2, NIPSNAP2, NLRP11, NOL8, NOP58, NOSTRIN, NOTCH2NLA, NOTCH4, NOXA1, NPHP1, NPHS1, NPIPA5, NPR2, NR2F1, NR4A2, NRIP1, NRP1, NRSN2, NSA2, NSD3, NSMCE4A, NSUN6, NUCB2, NUCKS1, NUDCD1, NUDT12, NUDT13, NUDT15, NUDT6, NUF2, NUP62CL, NUPR1, NUSAP1, NXT2, OARD1, ODAD2, ODF2L, ODR4, OGFRL1, OLFML2A, ORC5, ORM2, OSBPL8, OTUD6B, OXR1, P2RX7, PABIR2, PABIR3, PABPC1L, PADI2, PADI3, PAK1IP1, PALB2, PARD3B, PARD6B, PARP11, PARP9, PARPBP, PAWR, PAXBP1, PBK, PBLD, PBX1, PCBD2, PCDH7, PCDHAC1, PCF11, PCLAF, PCM1, PDCD10, PDE11A, PDE3B, PDE4B, PDE4D, PDE8B, PEAR1, PEG10, PER2, PER3, PFDN4, PGAP3, PGBD4, PGGT1B, PHF14, PHF20L1, PHF6, PHLDA1, PHLDB2, PHYHIP, PI4K2B, PIBF1, PIERCE2, PIF1, PIGBOS1, PIGK, PIGM, PIH1D2, PIK3IP1, PIK3R1, PIP5KL1, PKD2, PKIA, PKIB, PLCB1, PLCB2, PLCE1, PLCXD2, PLEKHG2, PLK4, PLPPR4, PLSCR1, PLXDC1, PLXNC1, PMEPA1, PMFBP1, PMS1, PNPT1, PNRC2, POF1B, POGLUT1, POLE2, POLI, POLQ, POLR1F, POLR2K, POLR2M, POT1, POTEF, POU2F3, PPIG, PPIL3, PPIP5K2, PPM1N, PPP1CB, PPP1R1B, PPP1R1C, PPP1R3B, PPP1R9A, PPP2R3B, PPP2R3C, PPP3CA, PPP4R4, PPWD1, PRDM2, PRDM8, PRDX3, PRELID2, PRF1, PRIMPOL, PRKACB, PRKAR2B, PRKCG, PRKG2, PRMT9, PROM2, PROS1, PRP4K, PRPF18, PRPF38B, PRPF39, PRPF40A, PRR11, PRR15L, PRR3, PRSS27, PRUNE2, PRXL2C, PSIP1, PSPC1, PTAR1, PTBP2, PTCHD4, PTER, PTGR2, PTGS2, PTPDC1, PURB, PUS7L, PWWP3B, PYGO1, PYROXD1, QRFP, R3HCC1L, RAB15, RAB18, RAB19, RAB24, RAB27A, RAB27B, RAB3IP, RAB40A, RABGAP1L, RAD18, RAD50, RAD51AP1, RAD51AP2, RAD54B, RANBP6, RAPGEF6, RASA1, RASA4, RASGRF1, RASSF1, RBAK, RBBP8, RBBP8NL, RBIS, RBL1, RBM12B, RBM39, RBM41, RBM43, RBP1, RBP5, RCAN2, RCBTB2, RCHY1, RCOR2, REEP3, RERG, RESF1, REV3L, RFC3, RFC4, RFXAP, RGS16, RGS2, RGS6, RHOBTB3, RHOU, RHPN1, RIDA, RIF1, RIGI, RIMS2, RIOK2, RIOX2, RLIG1, RLIM, RMDN1, RMDN2, RMI1, RNASEH2B, RND3, RNF125, RNF130, RNF141, RNF207, RNF227, RNF43, RNF6, ROCK2, ROPN1B, RORC, RP9, RPAIN, RPE, RPE65, RPF1, RPF2, RPGR, RPL22L1, RPL23, RPL26, RPL34, RPL35A, RPL7, RPN2, RPS24, RPS25, RPS6KA5, RPS7, RRAGB, RSPH1, RSPO4, RSRC1, RSRP1, RTKN2, RUMY1, RUMY2, RUMY3, RUMY4, RUNX2, RWDD3, S100A3, SAMD11, SAMD13, SAMD5, SAMD9, SANBR, SAPCD2, SASS6, SAXO6, SCAF11, SCART1, SCFD1, SCG2, SCLT1, SCN9A, SCNN1D, SCRN3, SDCCAG8, SDHAF3, SDHAF4, SELENOP, SELENOT, SELL, SEMA3A, SEMA3E, SENP6, SENP7, SEPSECS, SEPTIN4, SEPTIN7, SERINC1, SERPINA5, SERPINI1, SESN3, SESTD1, SETDB2, SETMAR, SF3B6, SFR1, SGCE, SGO1, SGO2, SH2D6, SH3GL3, SH3TC2, SHC4, SHOC1, SHPRH, SIAE, SIGLEC10, SKA1, SKA2, SKA3, SKIC3, SKIL, SLC12A2, SLC16A7, SLC1A3, SLC22A15, SLC24A1, SLC25A21, SLC25A24, SLC25A36, SLC25A46, SLC25A48, SLC26A2, SLC30A9, SLC35A3, SLC35G1, SLC38A1, SLC39A8, SLC44A5, SLC5A3, SLC60A1, SLC6A16, SLC6A20, SLC9A2, SLC9A9, SLCO2A1, SLF1, SLFN5, SLK, SLPI, SLX4IP, SMAD6, SMAD7, SMAD9, SMARCAD1, SMC2, SMC3, SMC4, SMC5, SMC6, SMCHD1, SMIM10L1, SMIM19, SMKR1, SMPD3, SMURF2, SNTB1, SOCS2, SOCS4, SORL1, SOX4, SOX6, SOX9, SP3, SPA17, SPATA17, SPATA20, SPATA6, SPATA6L, SPDL1, SPEF2, SPIN2B, SPIN3, SPIN4, SPNS3, SPOCK3, SPRR2D, SPRY4, SPTSSB, SPX, SRBD1, SRD5A3, SREK1, SREK1IP1, SRGAP2C, SRP9, SRSF10, SRSF3, SRSF6, SRSF7, SSBP2, SSX2IP, ST6GALNAC5, STAG1, STAG2, STAMBPL1, STAT6, STEAP1, STEAP2, STEAP4, STIL, STIM2, STING1, STK32A, STK33, STK36, STK39, STN1, STOX1, STS, SUB1, SUCLA2, SULT1C2, SUMF1, SUV39H2, SUZ12, SVBP, SVIP, SYCP2L, SYNE1, SYNE2, SYNJ2BP, SYNPO2, SYT1, SYT13, SYTL1, SYTL2, SYTL5, TADA2A, TAF1, TAF1D, TAF7, TANK, TAS2R4, TASP1, TBC1D15, TBC1D19, TBC1D31, TBCK, TBL1XR1, TCEAL4, TCF12, TCF7L2, TCHH, TCN1, TCTN2, TEAD1, TEX30, TEX9, TFAM, TFDP2, TGFBR1, TGFBR2, THAP10, THAP12, THAP9, THEM4, THOC1, THUMPD2, TIA1, TIAM1, TIGD1, TIMM23B, TIMM9, TIPRL, TK2, TLK1, TLL1, TLL2, TLR3, TLR5, TMC1, TMED7, TMEM107, TMEM123, TMEM126B, TMEM128, TMEM129, TMEM150C, TMEM165, TMEM17, TMEM200A, TMEM220, TMEM232, TMEM237, TMEM67, TMEM80, TMIE, TMOD2, TMPO, TMPRSS4, TMSB15A, TMSB4X, TMT1A, TMX1, TNC, TNFRSF13C, TNFSF18, TNFSF4, TNIK, TNNC1, TNNI3, TNS2, TOGARAM1, TOP2A, TP53INP1, TPH1, TPR, TPRG1, TPRKB, TRA2A, TRABD2A, TRAF1, TRAPPC13, TRAPPC2, TRAPPC6B, TRDMT1, TRIB2, TRIM22, TRIM35, TRIM59, TRIM6, TRIOBP, TRIP11, TRIQK, TRMT10B, TRMT11, TRNT1, TRPM7, TRPV6, TSC22D1, TSC22D3, TSEN15, TSEN2, TSGA10, TSNAXIP1, TSPAN1, TSPAN6, TSPYL4, TSTD2, TTC14, TTC28, TTC32, TTK, TTLL6, TTLL7, TUBB3, TUBGCP5, TUG1, TVP23C, TXNDC9, TXNL4B, UACA, UBE2E1, UBE2Q2, UBE2W, UBLCP1, UBXN11, UCHL5, UFL1, UFM1, UGGT2, UHRF2, UNC13D, UPF2, UPF3A, UPF3B, UQCRB, USP1, USP16, UTP15, UTP23, UTRN, UTS2B, VAMP4, VANGL2, VASH2, VCAN, VHL, VIM, VMA21, VPS13A, VPS29, VSNL1, VTCN1, VTI1A, VWA8, WASHC3, WBP1, WBP4, WDFY1, WDHD1, WDPCP, WDR27, WDR31, WDR35, WDR43, WDR72, WDR90, WNT16, WNT2B, XK, XNDC1N, XRCC2, YAE1, YBX2, YEATS4, YIPF4, YPEL1, YTHDC2, YY2, ZBBX, ZBED3, ZBED6, ZBTB25, ZBTB26, ZBTB35, ZC2HC1A, ZC3H15, ZC3H7A, ZC3H8, ZCCHC10, ZCCHC12, ZDBF2, ZDHHC17, ZDHHC2, ZDHHC20, ZDHHC21, ZDHHC23, ZDHHC6, ZFAND1, ZFP62, ZFPM2, ZFX, ZG16B, ZGRF1, ZHX1, ZMAT1, ZMYM5, ZMYND12, ZNF107, ZNF112, ZNF12, ZNF121, ZNF124, ZNF134, ZNF14, ZNF146, ZNF155, ZNF180, ZNF181, ZNF182, ZNF184, ZNF195, ZNF214, ZNF215, ZNF22, ZNF221, ZNF226, ZNF239, ZNF24, ZNF25, ZNF26, ZNF267, ZNF268, ZNF273, ZNF280D, ZNF283, ZNF302, ZNF326, ZNF33A, ZNF33B, ZNF350, ZNF354A, ZNF354B, ZNF365, ZNF367, ZNF383, ZNF385C, ZNF391, ZNF396, ZNF397, ZNF417, ZNF430, ZNF432, ZNF44, ZNF441, ZNF451, ZNF467, ZNF480, ZNF485, ZNF493, ZNF502, ZNF518A, ZNF519, ZNF525, ZNF527, ZNF544, ZNF551, ZNF566, ZNF567, ZNF572, ZNF573, ZNF577, ZNF586, ZNF587B, ZNF594, ZNF595, ZNF596, ZNF608, ZNF613, ZNF615, ZNF620, ZNF621, ZNF638, ZNF644, ZNF648, ZNF649, ZNF655, ZNF658, ZNF664, ZNF674, ZNF675, ZNF678, ZNF684, ZNF695, ZNF704, ZNF708, ZNF711, ZNF714, ZNF724, ZNF738, ZNF75A, ZNF766, ZNF770, ZNF780A, ZNF780B, ZNF782, ZNF783, ZNF827, ZNF83, ZNF84, ZNF85, ZNF850, ZNF875, ZNF92, ZNG1A, ZNG1B, ZNG1C, ZNG1E, ZNG1F, ZNHIT6, ZRANB3, ZSCAN12, ZSCAN16, ZWILCH, ZZZ3
